Source: Rummagene, which extracts columns of genes from supplementary tables. Genes are given as human symbols even where the study used another organism, and not in the table's order.

Genes (18): MS4A1, MS4A10, MS4A12, MS4A13, MS4A14, MS4A15, MS4A18, MS4A2, MS4A3, MS4A4A, MS4A4E, MS4A5, MS4A6A, MS4A6E, MS4A7, MS4A8, TMEM176A, TMEM176B
Column: fimmu-15-1481494.nxml-Table_1-MS4A

Paper: PMC11663944
